Paper: PMC4416792
Source: Rummagene, which extracts columns of genes from supplementary tables. Genes are given as human symbols even where the study used another organism, and not in the table's order.

Column: pone.0123544.s006.docx-0-Unnamed_0
Caption: and KEGG databases (hsa00010, glycolysis/gluconeogenesis, [29]) and analysed gene expression changes occurring upon hypoxia (**S3 Table**)  Gene expression changes for genes related to glucose metabolism.Genes associated with glycolysis were selected from the Kegg pathway and Gene ontology databases. The pentose phosphate pathway (PPP) genes were depicted from (30). PDK1 and glucose transporters SLC2A1 and SLC2A3 were added manually as genes closely related to glycolysis. Expression of glycolysis-associated genes was analysed within DEG lists for short term hypoxia (12h) and long term hypoxia (7d) versus normoxia. Differentially expressed genes between hypoxic and normoxic cells were determined with ANOVA. Cut-off was set up for FDR<0.001 (Any fold change). Fold changes are presented only for the genes were significantly altered (FDR<0.001).(DOCX)  Click here for additional data file
Genes (76): LDHAL6A, PGAM2, PGK2, DLD, ENO4, ENO3, G6PC2, ALDOC, GALM, DLAT, ALDH3A1, PGK1, ALDOA, ADH4, G6PC3, LDHB, ACSS1, ADH6, ADH5, HK3, PFKL, ALDH3B1, PCK1, ALDH3B2, BPGM, ALDH1B1, PFKFB4, PDK1, FBP2, PGM2, ADH1B, PFKM, SLC2A3, HK1, LDHAL6B, SLC2A1, ENO1, PCK2, ALDH7A1, PGM1, PFKFB2, TPI1, GCK, PDHA2, PDP2, AKR1A1, G6PC1, PFKP, MINPP1, ALDH9A1, ALDH1A1, GAPDH, PGAM1, PDHA1, PGAM4, PKM, GAPDHS, ALDH2, ADH7, ALDOB, PFKFB1, LDHA, LDHC, ACSS2, GPI, ENO2, PFKFB3, ADH1A, HK2, ADH1C, ADPGK, HKDC1, PDHB, PKLR, FBP1, ALDH3A2

Column: pone.0123544.s004.docx-0-Target
Caption: using the ΔΔCt method and normalized to the expression of EZRIN (QBase software). See **S1 Table**  Primers used in the study.(DOCX)  Click here for additional data file
Genes (7): ALDOA, PFKP, PGAM1, PDK1, ENO1, ENO2, HK2

Column: pone.0123544.s005.docx-0-Gene_symbol
Caption: in NCH644, NCH421k and U87 using lentiviral particles expressing specific shRNAs (shRNA sequences in **S2 Table**)  Sequence of the 12 shRNAs used for in vitro and in vivo studies.Each shRNA was tagged with a barcode sequence. After tumor resection and DNA extraction, the barcode sequences were amplified and quantified by next generation sequencing (NGS).(DOCX)  Click here for additional data file
Genes (11): ALDOA, PGM1, PGAM1, SLC2A3, PFKP, ENO1, PFKFB4, HK2, SLC2A1, ENO2, PDK1
